Gene lists read by software from the paper's tables and supplementary files (Rummagene). Names were converted to human gene symbols, whatever the organism studied; row order is not kept.

Genes (53): NOMO1 RHCE SLC18B1 NIPA1 PFKFB3 EFCAB13 HBG2 H4C8 MT1X BRCC3 TMSB4X H2BC21 KDM7A PCTP CA1 RNF213 AHSP UBXN8 BACE1 PCGF2 SERPINB9 LANCL3 DEK IGFBP2 SPTB MYH6 ELK1 RNF187 CAT PADI4 PTK2B HBG1 IFIT1B MACF1 AP1G1 LYZ BLTP3A ST6GAL2 ADARB2 ADGRG7 DHX40 ANXA5 H2BC7 TESPA1 TMED8 SND1 PSME4 TRIM58 SEMA5A GSTA1 NRIP1 FSTL1 CHLSN
Column: 8989252.f1.docx-1-Ensembl_gene_ID
Caption: Supplementary table 1: Differentially expressed long RNAs by edgeR-QLF. Supplementary table 2: Differentially expressed short RNAs by edgeR-QLF  Click here for additional data file

Genes (53): RNF187 CA1 SERPINB9 TESPA1 AHSP MYH6 ADGRG7 LYZ DHX40 BLTP3A ELK1 PCGF2 TMED8 IGFBP2 PSME4 NOMO1 SPTB ADARB2 BRCC3 MACF1 ANXA5 HBG1 FSTL1 NIPA1 SEMA5A H4C8 NRIP1 CHLSN TMSB4X PTK2B SND1 BACE1 SLC18B1 KDM7A MT-CYB H2BC21 PFKFB3 LANCL3 CAT AP1G1 RNF213 PCTP UBXN8 HBG2 EFCAB13 IFIT1B DEK PADI4 MT1X GSTA1 ST6GAL2 TRIM58 RHCE
Column: 8989252.f1.docx-1-Gene_symbol
Caption: Supplementary table 1: Differentially expressed long RNAs by edgeR-QLF. Supplementary table 2: Differentially expressed short RNAs by edgeR-QLF  Click here for additional data file

Paper: PMC6241365
